Paper: PMC10808253
Source: Rummagene, which extracts columns of genes from supplementary tables. Genes are given as human symbols even where the study used another organism, and not in the table's order.

Column: BLOOD_BLD-2023-020903-mmc3.xlsx-Peak_Reg1_replicate1-ensg
Genes (788): CXCR5, KLHL8, ZNF512B, DSCAM, EPC2, LUC7L2, RAB2A, SUN1, IRS4, PWWP2A, CD81, INSIG1, SLC26A4, DOT1L, PDE7B, HNRNPA2B1, SF3A1, SFRP1, LHFPL3, DDX21, ILF3, CDH3, KANSL1L, SAR1A, KCNH1, MECR, HASPIN, ZFAT, CD2AP, POLR2E, LSS, CRTAC1, ZNF703, CBX2, ERO1A, PRELID3B, SNX27, HNRNPD, DGKH, AFF4, PSMB2, CEPT1, GLIPR1L2, WDFY3, SLC14A2, CAMK1D, RAD51B, TSEN34, SOX4, MTPN, SENP1, RAB18, SYNE4, CXCL16, MEGF11, RPL37A, ZMAT4, PTPRK, WDR75, HOXA9, MAP3K15, HBS1L, APLP2, U2SURP, CREBBP, NEK6, ALMS1, JADE1, SLC39A14, SRP9, PKHD1, NAPEPLD, MACC1, YAP1, HNRNPK, PIGG, CEP128, CINP, PCMTD2, PNN, MYH7, SBNO1, SCAMP4, SMG1, TRIM36, LUC7L, PHF6, TMCO4, RSPO2, CTPS1, DMRT3, IFIH1, HNRNPA3, ARHGAP32, FNBP1, SEC23B, ZFP36L2, RCN2, NDUFA5, ZMYND8, FAM111A, TINCR, C5orf63, HDAC2, IGF2R, KLHL21, MIEF1, JUN, DYNC2H1, BCAS3, NSRP1, EVA1A, MRPS7, CIRBP, LTBP2, YARS1, USP36, SREBF2, IARS2, TRIM2, TMEM161A, SCD, RGS16, NCOA1, AMFR, HNRNPAB, ATP2A2, IGSF1, PIGN, PRKAR1A, CENPB, NSD2, GPSM2, PPP2R3A, UTP23, INHBA, CTC1, UNG, UBAC2, AFDN, ASCC1, ARB2A, AASS, MECOM, FGFR2, GMFB, HOXD13, USP6, RANBP9, LNPEP, MACROD2, NUDT5, LTBP4, ID2, NFYC, GOLPH3, NRXN1, ABCC3, STAG2, USP33, ATP5F1A, MED29, KLHL15, MIMS1, CEBPZOS, IGF2BP1, BORCS5, DHX57, SLC9A9, MTMR14, ID4, NRDE2, GNPTAB, SCN10A, HSPA1B, ZNF718, UBA6, WNK1, CACNA1E, TRAF4, PHF20, DCAF16, SCRIB, CNN3, ZNF706, CHD7, TNPO2, RPL31, CAMTA1, ERCC1, MYBL2, ZNF236, CDC73, IREB2, TOMM20, POLR1C, ATP6V1E1, BCOR, UBASH3A, AIF1L, ANKRD50, PPARGC1A, PRKN, H2BC21, P2RY6, CASC3, PCYOX1, FBXO11, TIMELESS, ZMYM4, ANK2, LOC400499, RPS21, NKAIN2, CACUL1, PYGO1, PANK1, GNAS, TTC13, TMEM132D, UFM1, ZBTB33, YIPF4, FYB1, PSAP, LNPK, MAPK12, TRPM6, SLC39A10, MAGOH, CNOT6L, SLCO2B1, FARSA, ZBTB6, FBL, STK26, MACF1, TRMT2A, KLHL29, NUCKS1, IGF1R, SPTBN2, NDUFB2, ATP6V0A2, MRTFA, CNKSR3, MBTPS2, SPTBN1, RNLS, DNAH14, TBC1D19, SLC1A5, PUS7L, TTC28, ZWINT, MAZ, CERK, CDC5L, MTUS2, NCAPD2, KCNMA1, RRP1, PRKD1, HNRNPH1, GLT1D1, ITIH5, PRMT2, DCTD, NFAT5, ENAH, DCLRE1B, DRAM2, MTA2, RPS16, CNGB3, LMNB2, DHX34, C5orf15, MARCHF6, GOLM1, DNMT3B, RIMBP2, RAPGEF3, TMEM33, PTGIS, RB1, PRKCA, GALNTL6, DSG2, NUP153, BUB1, HINT1, XPOT, MAP1B, CCDC12, ZNF431, PEMT, SESN3, SLC29A1, CPT1A, YY1, PMAIP1, MIER3, HSPA9, ARPP19, ANKRD17, PAM, TSN, LAMB1, FEM1B, CTDSP2, ZNF148, PSMA5, TGFB3, LATS1, COL4A5, PCNX1, RNF187, ANKS1B, PUM3, MSL2, SPC25, NSUN3, RNF130, EPHX3, PIEZO1, RPL23, RFC3, ATG7, IDH3A, MERTK, COQ8A, CHRM3, TRAPPC9, TM9SF3, STARD4, LPCAT1, ATP6V1D, DOCK3, COL4A1, LIN7C, CDV3, TMEM263, FZD3, UBE2I, ZFP36L1, ARID1B, KMT2C, PAFAH1B2, WWOX, FHIT, H4C3, AKAP10, EPHB4, SDHAF3, USF2, HCFC1, ADGRG6, NME3, SUMO1, MAP3K3, ARPC5, DKK2, TRIOBP, FAM169A, DNM1L, TMEM65, CPNE4, OPHN1, LYRM1, ADAMTS1, USP22, CCDC120, KLHL20, DNAI3, PHACTR2, HNRNPF, CBX4, NCKAP1, ELF1, FLT1, ERBB4, ZNF100, GPBP1L1, STMN1, SFPQ, PURB, MOB2, HNRNPU, SLC38A1, FGF18, STARD7, ALDH3A1, IBTK, VMP1, KCTD12, CDC50A, SMG7, MLST8, ARGLU1, CAPN1, PLXNA4, CLIC1, TMED2, SLCO5A1, RDX, SPAG7, CACNA2D3, NCOR2, LBR, TDG, BEND4, FAM217B, AAMDC, SLC38A2, KIF16B, CCNE1, VPS8, RBM39, AHCYL1, LMAN1, LANCL2, TOP1, OLA1, RAD23A, MTHFD2, MCM4, CDON, GCLC, WSB1, RAB5A, GUCY1A2, ACSS3, MBNL1, PHF2, POMGNT2, B4GALT2, PTP4A1, LSM14A, ISM1, LRRC40, CKB, NCAPG2, AP1G1, COX7C, SHC3, HMGB2, EIF5B, GLO1, TCF20, RCOR1, MAPRE1, CORO1C, DYNC1I2, ATP2C1, MED1, ANKS1A, SLC25A30, MAT2A, CEP350, ZNF98, PHF10, UTRN, EIF4G2, PPP1CC, GATC, CCDC125, MZT1, GHITM, CTPS2, MDM2, PLOD2, CHMP2B, PIP4K2C, CMPK1, CBX1, CAB39, MUL1, ZNF462, TBC1D23, SMYD3, FBN2, RPS23, NPAS3, RAD54L2, FMNL2, ZFHX3, FBXO5, SREBF1, HNRNPDL, TMEM38B, HNRNPA0, SLC25A3, TSG101, CLRN2, PLCB1, RPL15, AGPAT3, CRADD, RPS6KA2, PEX1, MACROH2A1, NETO2, RPS3, NHERF2, U2AF2, REV1, SEMA6D, EEF2, PSMB4, CHST8, RASSF3, NDFIP2, MAL2, TAFA5, PEBP1, NAA25, EPS8, GRK3, FAM120AOS, TUBB, XNDC1N, SLC20A1, ZBTB2, SPATA6, ALPK2, NSL1, PPP4R2, SFXN4, TMCC3, NIP7, RGMB, HIP1, SFXN1, SMAD9, ODAD3, SLC7A1, ME3, ATP6V1A, RMND5A, KDELR1, PLS3, BLTP1, ELOVL5, ADPGK, CD151, NCKAP5, EIF2S3, FOXC1, XPO1, COL14A1, AHNAK, FAM221A, SAT1, PGM3, TMEM42, GNAI2, ATXN7L3B, SBF2, SERBP1, PPP1R15B, CRB1, SKOR2, CNIH1, RPL18, STX3, PAX3, TSC22D3, ZSCAN25, SKIC3, NSUN2, PUS1, DRC8, PARD3B, FOXI3, TSPAN5, LPP, BRI3BP, SMG6, MTX2, ASPM, ESPN, CHUK, CHMP6, SRSF2, ADAR, TAOK1, MRFAP1, NRG3, GFER, ARHGEF10L, RABGAP1L, METTL9, MYH10, HERC2, ZNF451, GEMIN4, LAMA5, PLA2G2D, SSRP1, TPX2, AIG1, KAZN, NELFCD, NDFIP1, AP3D1, SETD3, ATP5MF-PTCD1, SDE2, C5orf24, ZC3H13, KBTBD6, EMC8, CAMSAP2, DCP2, MAP2K4, MRPL23, EBF2, CD46, RNPS1, MMP2, PSMF1, RPS24, EIF4E3, DEK, ENPP6, RBFOX2, HIVEP1, ALDOA, RNF167, CDH4, RCC2, STAT4, TMED9, CHD1, BICD2, MRPS33, YBX3, SKIDA1, SSR3, NUDT21, ZNF395, NOP14, ATP6AP2, SERTAD4, SULF2, OSBPL3, BRIX1, EFHD2, LHX4, ITGA11, SLC6A6, PTPN3, EML1, ZCCHC7, INPP5D, APP, THSD4, GABRB1, CRMP1, RPS5, GDI2, GTF2A1, PEG10, ARL15, CETN3, PIN4, SLBP, PUM1, CAPRIN1, RPS26, EMILIN1, SYNPO2, KANSL3, TMBIM6, PRKDC, LAMC3, ZSCAN30, BANK1, HSP90AB1, SCLT1, ZDHHC2, NUFIP2, FAT3, EXOC6B, RIF1, AOPEP, GPC1, NME4, PANK3, ADAMTS12, FHL1, RAB11FIP1, SNRPB, PRRC2A, ATM, UTP11, TEX30, DPP10, PFDN2, GLCE, HDHD2, SORCS2, SMARCD1, SCML1, PTPN11, TNPO1, USP1, C1QTNF9B, H2BC3, ITPR2, LGR6, RPL8, TFRC, STK35, E2F1, HTATIP2, MDH2, PREX1, MYO5A, TMPO, LRRC58, QRICH1, LYST, SORCS3, ZNF334, GNB1, RAD21, DCAKD, PPP4R1, GMCL1, PDE4B, EFL1, APH1A, CENPW, RPL29, TSC2, PLA2R1, RACK1, USP5, MCM5, ENOX2, KHDC4, RPS19, MSI2, PDIK1L, MARCHF1, TRIM27, PLA2G4E, MMEL1, HMG20A, SACS, PHF21B, CANX, REEP4, SMAD5, PRKCD, PTDSS2, CACNA1C, KIF5B, TRA2A, C19orf12, VPS36, MLX, H2AZ1, TRPM3, FKBP10, SAMD4B, SPIN1, TSPAN14, WDR35, NR1D2, ENO1, ATP6V1F, PRKD3, ACP2, UBA2, SNX10, SSR4, TFPI, SEPTIN10, PARN, TRIM28, LSM1, IGSF11, TNKS2, FSTL4, ABRACL

Column: BLOOD_BLD-2023-020903-mmc3.xlsx-Peak_Reg1_replicate1-gene
Genes (791): RAD51B, DCAF16, USP5, CORO1C, MTMR14, YY1, IBTK, NCKAP1, NSUN2, ESPN, PRKDC, DNAI3, SLC26A4, EIF4G2, CAPRIN1, SSRP1, PPP1CC, NUP153, SLC39A14, FAT3, PHF2, USF2, MLX, COX7C, TGFB3, BICD2, CBX2, PREX1, ZC3H13, STMN1, DNM1L, FLT1, COL4A5, DKK2, GPBP1L1, NHERF2, FARSA, NCOA1, MMP2, KANSL3, AHCYL1, SAR1A, CDC5L, SEMA6D, CBX1, PLA2G4E, CEPT1, H2BC21, RCOR1, NDUFA5, NSRP1, MTX2, LPP, GNAI2, GDI2, HTATIP2, LATS1, MRTFA, ACP2, SERTAD4, CDC73, CPNE4, ATP6V0A2, MRFAP1, GHITM, TSC2, DEK, PRKAR1A, ATP6V1E1, ATP6V1F, PTPN3, UBA2, CTPS1, U2AF2, MRPS7, KDELR1, CHD7, ZMYM4, SRP9, CRMP1, FBXO11, NCAPD2, EIF5B, ZCCHC7, SUN1, TMEM132D, COL14A1, SLC25A3, LAMA5, LMAN1, OLA1, KMT2C, SMG6, METTL9, SAT1, CHD1, B4GALT2, TSG101, C19orf12, KIF5B, UTRN, RPS23, PEBP1, CANX, TPX2, CD81, AFDN, TMED9, ITIH5, QRICH1, PIEZO1, PGM3, DHX57, CEP128, GLIPR1L2, SESN3, FZD3, SAMD4B, REV1, TTN, PIGG, NDFIP2, GLO1, SLC20A1, MBNL1, CENPB, RIF1, ZNF148, PLS3, NRG3, DNAH14, TRIM27, GUCY1A2, RBFOX2, ATM, PRKN, SLC9A9, TNPO1, WNK1, MAL2, MYH10, SKIDA1, PUS1, CACNA1E, SNX27, EMILIN1, ITPR2, ZNF431, RPS21, COL4A1, APLP2, HNRNPU, DYNC1I2, HCFC1, NME4, MZT1, HOXD13, TRPM3, WDR35, UTP23, MAGOH, NEK6, MYO5A, VPS8, BRIX1, TSN, TNKS2, AP3D1, NCOR2, LSM14A, PHF20, CENPW, USP36, PIN4, SYNPO2, JADE1, ALDH3A1, SEPTIN10, NPAS3, HNRNPF, ARB2A, DHX34, GPC1, CDH4, MUL1, KCNMA1, BLTP1, FAM217B, RABGAP1L, PLA2G2D, CBX4, ARHGAP32, MBTPS2, RAB2A, ZMYND8, FAM111A, HSP90AB1, RPS19, GABRB1, ERBB4, RPL29, SSR4, PPARGC1A, SYNE4, ATP6AP2, GNPTAB, IGF2R, CACNA1C, FGFR2, TFPI, SDE2, LYRM1, DRAM2, SRSF2, PRKCD, CAMTA1, EFHD2, EML1, LNPEP, PMAIP1, ODAD3, DCTD, MDH2, RAB18, NOP14, CCDC125, RAD54L2, GPSM2, SFRP1, STAT4, STARD7, ZSCAN25, PAX3, MAP2K4, LRRC40, ITGA11, SLCO5A1, FGF18, AP1G1, CAMSAP2, SPIN1, CTPS2, PSMF1, LBR, AIG1, MEGF11, PRRC2A, HNRNPD, ARPP19, RGS16, RPS5, CLIC1, TRIOBP, ZMAT4, SFXN4, DSG2, RNF167, FYB1, PHACTR2, PPP2R3A, ATP5MF-PTCD1, FEM1B, FSTL4, NME3, BORCS5, RIMBP2, AOPEP, UTP11, CAB39, C5orf63, SCML1, ZNF98, ARPC5, STAG2, ATG7, EPC2, MAPK12, CINP, PTPRK, SPTBN1, SMYD3, ENOX2, MAT2A, TRMT2A, E2F1, BUB1, ATP2A2, PKHD1, HNRNPA2B1, RAB5A, PEX1, BRI3BP, GALNTL6, ASCC1, SNRPB, MTPN, SOD2, SACS, CHN2, RAD23A, PSMB4, CHST8, DCP2, TSC22D3, LIN7C, DPP10, RPL23, FAM120AOS, TBC1D19, LANCL2, C5orf24, REEP4, EIF4E3, POMGNT2, NIP7, ZSCAN30, DOT1L, SLCO2B1, UBASH3A, IFIH1, VPS36, NSUN3, RMND5A, HNRNPDL, UBAC2, CNGB3, LAMC3, C5orf15, SLC38A1, TIMELESS, PARD3B, MOB2, TBC1D23, NKAIN2, ZNF236, RAPGEF3, RSPO2, CPT1A, MDM2, HSPA9, LMNB2, SCD, PYGO1, WWOX, LNPK, PHF10, ATP2C1, USP1, IGF1R, ADAMTS12, SFPQ, MAZ, RPS3, TRIM28, SMAD5, NDFIP1, ADAMTS1, SMG7, GMFB, PCYOX1, TOP1, MAP3K3, MARCHF6, MYBL2, SORCS2, P2RY6, LPCAT1, MACF1, CCDC12, CCDC120, HINT1, SLC7A1, RNLS, CASC3, CMPK1, JUN, KLHL15, SEC23B, ABRACL, MECOM, GLCE, CLRN2, ZFP36L1, CHMP6, ZFAT, PTDSS2, CRTAC1, DMRT3, MCM5, TRA2A, PPP4R1, TEX30, HDAC2, ID2, TINCR, TMEM65, LRRC58, IGSF1, BEND4, TSEN34, KLHL8, NR1D2, RAB11FIP1, CACUL1, SLC14A2, FHL1, KLHL29, RPS16, NUCKS1, EBF2, ATP6V1A, TMEM42, ZWINT, LHX4, NOL4L, AHNAK, SLC38A2, PHF21B, ID4, MTHFD2, HNRNPK, EPS8, ENAH, ZDHHC2, TAOK1, DGKH, RNPS1, NELFCD, CDON, PAFAH1B2, HMG20A, CEBPZOS, MACC1, XPO1, GNB1, PSMA5, GTF2A1, NCKAP5, NRDE2, MTUS2, NETO2, MYH7, OSBPL3, FOXC1, RNF187, AAMDC, FOXI3, BCAS3, HIVEP1, PHF6, U2SURP, SENP1, DDX21, SMARCD1, RPL18, FBL, SDHAF3, MACROD2, ALDOA, BANK1, RDX, INHBA, MACROH2A1, RPL31, LHFPL3, CTC1, GATC, SCN10A, MSL2, XPOT, FHIT, NRXN1, ADGRG6, NUFIP2, BCOR, CRB1, ARID1B, KAZN, MAP3K15, NSL1, GEMIN4, LUC7L2, GLT1D1, ELF1, LTBP4, SLC1A5, ZFP36L2, NUDT5, ILF3, RNF130, STK35, EIF2S3, DSCAM, CD151, POLR1C, CDC50A, KANSL1L, DRC8, KLHL21, SCLT1, TMED2, ELOVL5, ENO1, ZNF703, MTA2, TUBB, IGF2BP1, EPHB4, HERC2, NAA25, RPS6KA2, ERO1A, SHC3, EVA1A, ALMS1, TMEM263, SREBF2, CREBBP, GMCL1, PTGIS, LUC7L, RCC2, TMEM161A, PANK3, CHMP2B, UBA6, DYNC2H1, SUMO1, CD46, SKIC3, RPL37A, GOLM1, CRADD, INSIG1, C1QTNF9B, FMNL2, SOX4, ZNF100, UNG, MIER3, TFRC, AKAP10, RBM39, GNAS, GCLC, SPATA6, MAP1B, PRELID3B, LGR6, EFL1, TMPO, TNPO2, PDE4B, GOLPH3, CNKSR3, STARD4, SPAG7, ZNF718, YBX3, EPHX3, TOMM20, UBE2I, CKB, EXOC6B, MLST8, OPHN1, H2AZ1, RCN2, AASS, MRPS33, KBTBD6, RFC3, PUM3, LSM1, KLHL20, PTPN11, FKBP10, SMG1, PSMB2, CAPN1, PURB, SNX10, SSR3, MCM4, YIPF4, CACNA2D3, HBS1L, ME3, CHRM3, ARGLU1, TTC28, RPS24, KCTD12, WDR75, PAM, NUDT21, PEG10, PARN, CEP350, MARCHF1, RB1, UFM1, SETD3, SPTBN2, HNRNPH1, PRKD1, DCAKD, NAPEPLD, ACSS3, ISM1, ZNF706, ATXN7L3B, PCNX1, HOXA9, EEF2, PRKD3, SCRIB, HIP1, SLC25A30, CDV3, NFAT5, PSAP, PRKCA, RANBP9, CDH3, POLR2E, FBXO5, PPP4R2, IREB2, FAM169A, DCLRE1B, SLC29A1, SULF2, LYST, EMC8, STK26, ANKS1A, CNIH1, PLA2R1, SLC39A10, CXCL16, LAMB1, PUS7L, SREBF1, SPC25, MIEF1, WDFY3, DOCK3, TMBIM6, IRS4, CTDSP2, PRMT2, ERCC1, ARHGEF10L, ANKRD50, MSI2, ZNF462, CNOT6L, TRIM36, SF3A1, PNN, CHUK, PIP4K2C, SLBP, CAMK1D, USP22, H2BC3, CCNE1, ARL15, HDHD2, AFF4, ANKS1B, RPL8, IDH3A, KCNH1, MMEL1, PIGN, HNRNPA3, HMGB2, TMEM33, PANK1, TRAPPC9, TMEM38B, USP6, ALPK2, DNMT3B, ADAR, NDUFB2, TMCC3, TDG, ZBTB2, HNRNPAB, NSD2, RGMB, CETN3, MAPRE1, ENPP6, SBF2, ZBTB33, THSD4, SFXN1, SBNO1, FAM221A, PLOD2, KIF16B, TMCO4, PTP4A1, SLC6A6, ZNF512B, YAP1, TSPAN14, CD2AP, PUM1, USP33, HNRNPA0, MECR, TRIM2, RRP1, PCMTD2, SORCS3, CIRBP, HASPIN, LTBP2, FNBP1, ABCC3, PLCB1, NCAPG2, RASSF3, TTC13, RACK1, KHDC4, IGSF11, MED1, RPS26, HSPA1B, CERK, PDE7B, GFER, PPP1R15B, ASPM, APP, PLXNA4, H4C3, ATP5F1A, PFDN2, AMFR, PWWP2A, STX3, TM9SF3, FBN2, SMAD9, SCAMP4, WSB1, YARS1, SKOR2, AGPAT3, ZNF451, CXCR5, ZNF395, COQ8A, MERTK, INPP5D, TAFA5, ZBTB6, GRK3, PRRC2B, TCF20, ANKRD17, MRPL23, MIMS1, LSS, PDIK1L, RPL15, SERBP1, ZNF334, ZFHX3, MED29, VMP1, CNN3, ATP6V1D, ANK2, ADPGK, TRAF4, PEMT, AIF1L, TSPAN5, NFYC, RAD21, TRPM6, IARS2, APH1A
